Gene lists read by software from the paper's tables and supplementary files (Rummagene). Names were converted to human gene symbols, whatever the organism studied; row order is not kept.

Genes (246): RTN4, HBB, ATP5F1D, SPARCL1, APLP1, UCHL1, NEFM, PLEKHB1, CALM2, DCLK1, RASGEF1B, CD74, CLDN5, VAMP2, BCAN, NRGN, IDS, ACTB, RPL23, HNRNPA2B1, CRYAB, MT2A, RPL14, OLIG1, MARCKS, RPS29, RPS27A, STMN2, ARPC2, APOD, MT-ATP8, IFITM3, FTL, MT-ND5, CIRBP, TUBA1B, KIF5C, GAP43, PEBP1, GLUL, FAM107A, CAMK2N1, MT-CO2, GABARAPL1, PSAP, BEX4, RPL19, CNP, GDI1, NEFL, TSPAN7, RPS16, RPL8, RPL3, YWHAE, PTN, ATP1A2, SNRPN, MDH1, MT-ND1, CD81, C3, RPS23, CTSB, CKB, CNRIP1, HINT1, RPL13, RPS24, QDPR, PRDX5, RNASE1, HCFC1R1, B2M, TERF2IP, PLP1, PVALB, ATP1B1, CPE, MYL6, MBP, MT-CO1, ATF4, DBI, TMSB10, RPS12, NLRP1, NCALD, ATP5IF1, NRCAM, TAGLN3, MT-ND6, RPL37, PCP4, FEZ1, PDXP, MOBP, MT3, CALM1, RPS17, TPT1, TUBA1A, UBC, SLC1A3, BASP1, DPYSL2, RTN1, TNR, SHANK3, BMERB1, SERF2, TLE5, TF, GPM6B, HSP90AA1, RPL32, DYNC1H1, BEX3, EID1, MT-ND4, RPL34, CLIP3, CUTA, NDUFB9, ATP5MC3, S100A13, SEC62, POLR2I, TUBB2B, MRFAP1, SNCB, CCNI, RPL36AL, LDB1, NNAT, SCD5, NGRN, RPL18, NDRG2, S100B, CSNK2B, FBLN1, SH3KBP1, SAT1, RPL11, NEDD8, RPS19, CD59, NDRG4, PGK1, MAP1B, UQCRH, ALDOA, SNU13, SERPINI1, C1QB, ALDOC, RPS3, ATP6V1F, LDHB, ELOB, HTRA1, GJA1, PTGDS, RPL35, VSNL1, ABCA8, ATP1B2, BEX1, CYP2E1, PTMA, RPS4X, HSP90AB1, RPS14, LMO4, CLU, RPS6, RBFOX1, SLC17A7, STMN1, SNAP25, TMSB4X, CLTB, GFAP, RBFOX3, TUBB2A, YWHAZ, RPS8, DYNLL2, CHN1, NME1, NCDN, PPP3CA, GPM6A, RPS11, SLC1A2, ENSA, RPLP1, RPL27A, OLFM1, APOE, BEX2, GOT1, KHDRBS3, AP2M1, SCG3, MTURN, RPLP2, CST3, MT-ND2, ATP6V1E1, CALM3, ERMN, RPS28, YWHAH, SKP1, PTPRZ1, ARPP19, YWHAB, DSTN, GNB1, BAALC, RPL26, EBF1, YWHAG, TCEAL2, CCK, MT-ND3, QKI, MAP2, GNAS, FGFR3, YPEL3, NAPB, COX7A1, PKM, SYT1, TSC22D1, RPS20, SEPTIN4, EIF4A2, PSMC3, CD63, RAC1, DNAJB2, TPI1
Column: 41467_2025_63301_MOESM11_ESM.xlsx-Fig_1g-Unnamed_2

Paper: PMC12397408
